Paper: PMC13670734
Gene lists read by software from the paper's tables and supplementary files (Rummagene). Names were converted to human gene symbols, whatever the organism studied; row order is not kept.

Column: 12967_2026_8978_MOESM5_ESM.xlsx-NP_CT_L6b_Glut-Unnamed_4
Genes (5): DOCK10, FOS, KCNK13, LAMA2, ST6GALNAC3

Column: 12967_2026_8978_MOESM5_ESM.xlsx-upstream_regulators-Upstream_Regulators
Genes (1868): AATF, ABCA1, ABCD1, ABCD2, ACKR2, ACP1, ACSL1, ACSL4, ACSS2, ACTC1, ACTN4, ACVR1C, ADAM12, ADAMTS7, ADAMTSL2, ADAP1, ADAR, ADCY1, ADCYAP1, ADCYAP1R1, ADD2, ADGRE2, ADIPOQ, ADIPOR2, ADIRF, ADM, ADM2, ADRA1A, ADRA1B, ADRA1D, ADRB3, AFAP1L1, AFP, AGER, AGO1, AGO2, AGR2, AGRP, AGT, AGTR1, AGTR2, AGTRAP, AHCY, AHR, AICDA, AIP, AKAP13, AKAP8L, AKIP1, AKR1B10, AKT1, AKTIP, ALCAM, ALDH1A2, ALDH5A1, ALDH7A1, ALG2, ALK, ALOX12, ALOX5, ALX3, AMBRA1, AMFR, AMPH, ANGPT2, ANGPTL7, ANKHD1, ANKRD1, ANKS1A, ANP32A, ANTXR1, ANTXR2, ANXA1, ANXA2, APC, APEX1, APH1A, APLN, APOA1, APOA2, APOA4, APOBEC1, APOE, APP, APPL2, AQP1, AR, ARAF, AREG, ARHGAP21, ARHGAP31, ARHGDIA, ARHGDIB, ARHGEF1, ARHGEF11, ARHGEF17, ARHGEF25, ARHGEF28, ARHGEF7, ARID1A, ARID1B, ARID2, ARNT, ASAH1, ASB13, ASCL1, ASPN, ASPNAT, ASXL3, ATE1, ATF1, ATF2, ATF4, ATF6, ATN1, ATP2B2, ATP7B, ATRX, ATXN1, ATXN3, AVP, AXIN1, B4GALNT1, B4GALNT2, B4GALT6, BACE1, BACH2, BAG1, BAP1, BARX2, BATF2, BAZ2A, BCL11A, BCL11B, BCL2, BCL2L1, BCL3, BCL6, BCOR, BDKRB2, BDNF, BHLHA15, BHLHE40, BHLHE41, BIRC5, BLK, BLM, BLNK, BLVRA, BMAL1, BMI1, BMP10, BMP15, BMP2, BMP4, BMP6, BMP7, BMPR1B, BMX, BOK, BORCS8-MEF2B, BRAF, BRAT1, BRD2, BRD8, BSCL2, BSN, BTC, BTG1, BTG2, BTRC, BUD31, BZW2, C1QA, C1QL1, C1QTNF6, C5AR1, C9orf72, CACNB3, CACNB4, CADM1, CADM4, CADPS, CADPS2, CALCA, CALCR, CALML3, CAMK2A, CAMK2D, CAMK4, CAMKK2, CANX, CAPN2, CAPN3, CAPN6, CARF, CARM1, CARTPT, CASP1, CASP8, CASR, CASZ1, CAT, CBFB, CBL, CBLC, CBR1, CBX2, CCBE1, CCK, CCKBR, CCL2, CCL3, CCL5, CCN1, CCN2, CCN5, CCR1, CCR2, CCR4, CCR5, CD160, CD209, CD24, CD244, CD274, CD276, CD28, CD38, CD3E, CD40LG, CD44, CD74, CD83, CD9, CD99, CDC14A, CDC14B, CDC42, CDCA8, CDCP1, CDH1, CDH11, CDH3, CDH4, CDH5, CDHR1, CDK19, CDK2, CDK5, CDK5R1, CDK5R2, CDK5RAP2, CDK6, CDK9, CDKL2, CDKN1A, CDKN2C, CEACAM1, CEBPA, CEBPB, CEBPD, CELSR3, CEMIP2, CENPA, CFL1, CFLAR, CFTR, CGA, CH25H, CHADL, CHAF1A, CHD1, CHD4, CHGA, CHI3L1, CHKA, CHMP2B, CHRM1, CHRM3, CHST11, CHUK, CIC, CIP2A, CLDN2, CLDN5, CLEC11A, CLEC4G, CLIC1, CLIC4, CLK1, CLOCK, CNDP2, CNIH4, CNOT12, CNOT6, CNTF, COL18A1, COL4A2, COL4A3, COL5A1, COL6A1, COLQ, COMMD1, COMT, COP1, CP, CPE, CPEB3, CPT2, CR1L, CRBN, CREB1, CREBBP, CREM, CRH, CRHR1, CRTC1, CRY1, CRY2, CSDE1, CSF1, CSF1R, CSF2, CSF2RA, CSF2RB, CSF3, CSF3R, CSK, CSNK2A2, CST3, CTBP1, CTCF, CTF1, CTNNB1, CTNNBIP1, CTSD, CTSG, CTSK, CTSS, CUZD1, CX3CL1, CXCL1, CXCL10, CXCL8, CXCR2, CXCR3, CYBB, CYCS, CYP19A1, CYP27A1, CYP3A4, CYP46A1, CYP4A11, CYP7A1, CYP8B1, CYRIA, CYRIB, CYSLTR1, DAB1, DAB2, DACH1, DACT1, DAXX, DBH, DCC, DCLK1, DCX, DDAH2, DDB1, DDIT3, DDX5, DECR1, DEF6, DEFB103B, DGAT2, DGCR8, DHX36, DHX9, DICER1, DIO2, DIO3, DKK1, DKK4, DLC1, DLG4, DLST, DLX1, DMP1, DNAJC24, DNMT1, DNMT3A, DNMT3B, DOCK8, DOK3, DPEP1, DPP10, DPYSL2, DRD1, DRD2, DRD3, DRD4, DRD5, DROSHA, DSC2, DSCAM, DSCAML1, DSG3, DST, DTNBP1, DUOXA1, DUSP1, DUSP11, DVL1, DYNLL1, DYSF, E2F7, EBF1, EBI3, ECSIT, EDN1, EDN2, EDN3, EDNRA, EED, EEF1G, EEF2, EEF2K, EFNA2, EFNA5, EGF, EGFR, EGLN1, EGR1, EGR2, EGR3, EHD1, EHMT2, EIF2AK2, EIF2S2, EIF3E, EIF3H, EIF3I, EIF4EBP3, EIF4G2, EIF5A2, EIF6, ELANE, ELAVL1, ELF3, ELK1, ELK3, ELK4, ELL, ELMO1, ELOVL2, ELOVL3, EMP1, EMP2, ENHO, ENKUR, ENTPD5, EOMES, EP300, EPAS1, EPB41, EPCAM, EPGN, EPHA2, EPHB1, EPHB4, EPHX2, EPO, EPPK1, ERAP1, ERBB2, ERBB3, ERBB4, ERC1, ERCC1, ERCC3, ERCC4, ERCC5, EREG, ERG, ERP29, ESR1, ESR2, ESRRA, ETNPPL, ETS1, ETS2, ETV4, ETV5, EWSR1, EXOSC10, EYA2, EZH2, EZR, F2, F2R, F2RL1, F2RL3, F3, F7, FAAH, FABP3, FABP4, FABP5, FADD, FAM120A, FAM13A, FANCC, FANK1, FAS, FASLG, FASN, FASTKD4, FAT1, FBN1, FBXL6, FBXO25, FBXO32, FBXW7, FDFT1, FER, FES, FEV, FFAR3, FFAR4, FGF1, FGF10, FGF14, FGF16, FGF19, FGF2, FGF21, FGF4, FGF9, FGFR1, FGFR3, FGFR4, FHL2, FKBP10, FKBP4, FLCN, FLI1, FLT1, FMR1, FOLR1, FOS, FOSB, FOSL1, FOSL2, FOXA1, FOXA2, FOXC1, FOXC2, FOXF2, FOXL2, FOXO1, FOXO3, FOXO4, FOXP1, FOXP3, FRAT1, FSCN1, FSTL3, FTO, FURIN, FYN, FZD9, G6PD, GAB2, GABBR2, GABRG2, GAD1, GADD45B, GADD45G, GAL, GAL3ST1, GALNS, GALP, GAN, GAP43, GAST, GATA4, GATAD2A, GBX2, GCG, GCH1, GCLC, GCLM, GCNT1, GDF11, GDF2, GDF9, GDNF, GFAP, GFI1, GFRA1, GH1, GHR, GHRH, GHRHR, GHRL, GIP, GKN1, GLA, GLB1, GLDN, GLI1, GLI2, GLIS3, GLO1, GLP1R, GLRX, GMFG, GMNN, GNA12, GNA13, GNA14, GNA15, GNAO1, GNAQ, GNB1, GNMT, GNRH1, GNRH2, GPC1, GPD1, GPER1, GPHA2, GPHB5, GPNMB, GPR119, GPR15LG, GPR17, GPR50, GPR55, GPR68, GPRC5A, GPS1, GPX8, GRB10, GRB14, GRIN1, GRIN2A, GRIN2B, GRIN3A, GRIP1, GRK2, GRM3, GRM5, GRN, GRP, GRPR, GSDMD, GSE1, GSTK1, GSTO1, GSTP1, GTF2I, GTF2IRD1, GUCY1B1, GZMB, GZMK, H1-1, H1-6, H2AB3, H3C14, H4C3, HADH, HADHB, HAS1, HAT1, HBB, HBEGF, HBP1, HCAR1, HCN1, HCRT, HDAC1, HDAC3, HDAC4, HDAC5, HDAC6, HDAC9, HDC, HDGF, HERC3, HEXIM1, HGF, HGS, HIBCH, HIC1, HIF1A, HIF1AN, HIP1, HIRA, HIVEP2, HIVEP3, HJURP, HMG20A, HMGB1, HMGCS2, HMGN1, HMGN5, HMGXB4, HMOX1, HNF1A, HNF1B, HNF4A, HNRNPA2B1, HNRNPD, HNRNPK, HNRNPU, HOXA1, HOXA10, HOXA13, HOXA3, HOXA7, HOXA9, HOXB1, HOXB13, HOXC10, HOXC6, HOXD13, HP, HPSE, HR, HRAS, HRH1, HSD11B1, HSP90B1, HSPA1A, HSPG2, HTATIP2, HTR1A, HTR2A, HTR2C, HTR6, HTR7, HTT, HYAL1, IAPP, ICAM1, ID2, ID3, IDH1, IDH2, IFITM1, IFNA1, IFNB1, IFNG, IFRD1, IFT57, IFT88, IGF1, IGF2BP1, IGF2BP3, IGFBP5, IHH, IKBKB, IKBKG, IKZF1, IL10RA, IL11, IL11RA, IL13, IL15, IL15RA, IL16, IL17A, IL18, IL18RAP, IL1A, IL1B, IL1R1, IL1RN, IL2, IL27, IL2RA, IL2RB, IL2RG, IL31, IL31RA, IL33, IL33R, IL34, IL38, IL4, IL5, IL6, IL6R, IL6ST, IL7, IL9, ILF2, ILF3, INHA, INHBA, INHBB, INPP5D, INPPL1, INS, INSIG1, INSIG2, INSR, IPMK, IRAK1, IRAK4, IRF2BP1, IRF2BP2, IRF3, IRF4, IRF8, IRS1, IRS2, ISG15, ISLR, ITCH, ITGA3, ITGA4, ITGA5, ITGAV, ITGB1, ITGB3, ITGBL1, ITK, ITPR1, JAG1, JAGN1, JAK1, JAK2, JAK3, JDP2, JPH2, JUN, JUNB, JUND, KAT2A, KAT2B, KAT8, KCNAB1, KCNAB2, KCNB1, KCNIP1, KCNIP2, KCNIP3, KCNJ5, KCNK9, KCNN4, KDM1A, KDM2B, KDM3A, KDM3B, KDM4C, KDM5B, KHDRBS1, KIDINS220, KIF22, KIF3A, KIFAP3, KISS1, KISS1R, KLB, KLF11, KLF16, KLF2, KLF3, KLF4, KLF6, KLHL13, KLHL2, KLHL9, KMT2A, KNG1, KRAS, KRIT1, KRT17, L1CAM, L3MBTL1, LACTB, LAMA4, LAMC2, LATS1, LATS2, LCK, LDB1, LDHA, LDLR, LEF1, LEP, LEPR, LETMD1, LGALS3, LGR4, LGR5, LHCGR, LHX6, LIF, LIFR, LIMA1, LIPA, LIPE, LMNA, LMNB1, LMO2, LMO4, LOXL2, LPAR1, LPAR2, LPAR3, LPAR5, LPIN1, LRIG1, LRP1B, LRP4, LRP6, LRP8, LRPPRC, LRRFIP2, LSM12, LSS, LTA, LTBP2, LTBP4, LUC7L3, LXN, LY6D, LYN, MACROH2A1, MAD1L1, MAEL, MAF, MAFA, MAGED1, MAOA, MAP2K1, MAP2K2, MAP2K3, MAP2K4, MAP2K5, MAP2K6, MAP2K7, MAP3K1, MAP3K11, MAP3K3, MAP3K4, MAP3K7, MAP3K8, MAPK1, MAPK10, MAPK11, MAPK12, MAPK13, MAPK14, MAPK15, MAPK3, MAPK7, MAPK8IP1, MAPK8IP2, MAPK8IP3, MAPK9, MAPKAP1, MAPT, MASTL, MAT1A, MAT2A, MATN1, MATN3, MBIP, MBNL3, MC4R, MCAT, ME1, MECOM, MECP2, MED1, MED12, MED28, MEF2A, MEF2C, MEF2D, MEIS1, MEIS2, MEMO1, MEN1, MET, METTL3, MEX3A, MFGE8, MFSD2A, MFSD8, MIB2, MICU1, MIEF2, MIF, MIGA2, MINDY1, MITF, MKNK1, MKX, MLLT11, MMP1, MMP14, MMP7, MMP9, MNT, MPL, MPZ, MRAS, MRPS18B, MRTFA, MRTFB, MSI2, MST1, MST1R, MSTN, MSX2, MT3, MTDH, MUC2, MUC4, MUC5AC, MVP, MYB, MYC, MYCN, MYD88, MYF6, MYH3, MYL2, MYL9, MYO6, MYOC, MYOCD, MYOD1, MYOG, MYPN, MYT1, MYT1L, MYZAP, MZB1, N4BP1, NAB2, NAE1, NAMPT, NANOG, NAT10, NBR1, NCBP2, NCF1, NCK1, NCK2, NCKAP1L, NCOA2, NCOA6, NCOR1, NCOR2, NCR2, NCSTN, NDP, NDRG1, NEDD9, NEFM, NEK6, NEK7, NELFA, NEU3, NEURL1, NEUROD1, NEUROD2, NEUROG1, NEUROG2, NEUROG3, NF1, NF2, NFASC, NFAT5, NFATC1, NFATC2, NFATC3, NFATC4, NFE2L2, NFIB, NFIC, NFIL3, NFKBIA, NGEF, NGF, NGFR, NISCH, NKAP, NKRF, NKX1-2, NKX2-1, NKX3-1, NLRP12, NLRP3, NLRX1, NMB, NME2, NMI, NMNAT1, NOCT, NOG, NOS1, NOSTRIN, NOTCH1, NOTCH3, NOX4, NOX5, NPAS4, NPC1, NPC1L1, NPM1, NPPB, NPS, NPVF, NPY, NPY1R, NQO2, NR1D1, NR1H2, NR1H3, NR2F1, NR3C2, NR4A1, NR4A2, NR4A3, NR5A1, NR5A2, NRAS, NRBP2, NRCAM, NRP1, NRXN1, NSD2, NSF, NSUN2, NTF3, NTF4, NTN1, NTRK1, NTRK2, NTS, NTSR1, NUCB2, NUMB, NUP107, NUP155, NXF1, OGA, OGT, OLFM4, OLIG2, OMG, OMP, OPRK1, ORAI1, ORMDL1, ORMDL2, OSM, OSMR, OSTM1, OTUB1, OTUB2, OTUD7B, OVOL2, OXR1, OXT, OXTR, P2RY1, P2RY2, PABPC1, PABPC1L, PADI2, PAK1, PAK2, PALS1, PAPPA, PARG, PARP1, PAX3, PAX5, PAX7, PBRM1, PBX2, PCDH11Y, PCIF1, PCSK9, PCYT1A, PCYT2, PDCD4, PDCD6IP, PDE6B, PDE8A, PDGFB, PDGFD, PDGFRA, PDGFRB, PDHA1, PDK1, PDPN, PDX1, PEA15, PEAR1, PEBP4, PELP1, PENK, PEX14, PEX5L, PF4, PFN1, PGR, PHACTR1, PHF6, PHF8, PHLDA1, PHLPP1, PHLPP2, PIAS1, PIAS2, PIF1, PIK3CA, PIK3R1, PIM1, PIP5K1A, PISD, PITPNA, PITX3, PKD1, PKHD1, PKN1, PKNOX2, PKP2, PLA2G10, PLA2G2A, PLA2G2F, PLA2G4A, PLA2G5, PLA2G6, PLAA, PLAG1, PLAGL2, PLAT, PLCB1, PLCE1, PLCG1, PLG, PLOD1, PLXNB1, PLXNB2, PMF1, PML, PNN, PNPT1, POLR2A, POLR3G, POMC, POMGNT1, POR, POU4F3, POU5F1, PPARA, PPARD, PPARG, PPARGC1A, PPARGC1B, PPBP, PPM1A, PPP1CA, PPP1CC, PPP1R10, PPP1R1B, PPP2CA, PPP2R2A, PPP2R2D, PPP2R5B, PPP3CA, PPP3R1, PPRC1, PPT1, PPY, PRC1, PRDM1, PRDM16, PRDM5, PRDX2, PRDX4, PREB, PRELP, PREX1, PRKAA1, PRKAA2, PRKACA, PRKACB, PRKAR1A, PRKAR2B, PRKCA, PRKCB, PRKCD, PRKCE, PRKG1, PRKG2, PRL, PRMT1, PRMT6, PRMT7, PRNP, PROCR, PRODH, PROK1, PROK2, PROM1, PRPF19, PRR7, PRRT2, PRRX1, PRRX2, PSEN1, PSEN2, PSMA7, PSMB11, PSMB6, PSMB8, PSMB9, PTCH1, PTCH2, PTEN, PTGDR, PTGER1, PTGER4, PTGES, PTGFR, PTGS2, PTH, PTHLH, PTK2, PTK2B, PTN, PTPA, PTPN11, PTPN14, PTPN22, PTPRA, PTPRCAP, PTPRD, PTPRJ, PTPRR, PTX3, PYCARD, PYCR2, PYGL, PYY, QKI, RAB11FIP3, RAB1A, RAB27B, RAB4A, RAB5A, RAB5B, RAB7A, RAC1, RAC2, RACGAP1, RACK1, RAD21, RAD51, RAD51AP1, RAD54L2, RAI1, RAI14, RAMP3, RANBP1, RANBP9, RAP1GAP, RAPGEF1, RAPGEF3, RARA, RARG, RARS1, RASA1, RASAL2, RASGRF1, RASGRP2, RASSF1, RASSF10, RBCK1, RBL1, RBM3, RBP1, RBX1, RCAN1, RCE1, RCOR1, RCOR2, RELA, RELN, REN, REST, RETN, RETNLB, RGS14, RGS4, RHO, RHOA, RHOB, RICTOR, RIGI, RING1, RIPOR3, RLN2, RNASEH2B, RNF139, RNF146, RNF17, RNF185, RNF2, RNF20, RNF5, RNF7, ROBO3, ROCK1, ROCK2, RORA, RORC, RPE65, RPL9, RPS6KA3, RPS6KA4, RPS6KA5, RPSA, RPTOR, RRAS2, RRM1, RRP15, RSF1, RSPO3, RTKN, RTN4, RTN4R, RUNX1, RUNX2, RUNX3, RXRA, RXRB, RYBP, S100A1, S100A10, S100A8, S100A9, S100B, S1PR2, S1PR3, S1PR4, SAFB, SAFB2, SALL4, SASH1, SATB1, SATB2, SAV1, SBDS, SCAP, SCML2, SCN1A, SCN1B, SCN7A, SCN9A, SCRIB, SCX, SDCBP, SELE, SELENOT, SELENOW, SELP, SELPLG, SEMA3D, SEMA4D, SEMA5A, SENP3, SERPINA12, SERPINA6, SERPINC1, SERPIND1, SERPINE1, SERPINF1, SET, SETBP1, SETD1A, SETDB1, SF3B1, SFN, SFRP4, SFRP5, SFTPA1, SGCB, SGCG, SGK1, SGPL1, SGPP1, SH2B2, SH3BP2, SH3GLB2, SH3TC2, SHC1, SHCBP1, SHH, SIAH1, SIAH2, SIGLEC7, SIGLEC9, SIGMAR1, SIN3A, SIN3B, SIRT2, SIX4, SKA3, SLC13A2, SLC15A4, SLC16A2, SLC17A7, SLC19A1, SLC1A1, SLC1A2, SLC25A13, SLC2A4, SLC30A3, SLC6A3, SLC6A4, SLCO1C1, SLFN11, SLITRK5, SMAD2, SMAD3, SMAD4, SMAD5, SMAD7, SMARCA2, SMARCA4, SMARCA5, SMARCAL1, SMARCB1, SMARCD3, SMARCE1, SMC1A, SMO, SMYD2, SNAI1, SNAI2, SNCA, SND1, SNTB1, SOAT1, SOAT2, SOCS3, SOCS7, SOD1, SOD2, SOHLH2, SORL1, SOX1, SOX10, SOX11, SOX17, SOX2, SOX3, SOX4, SOX9, SP1, SP100, SP110, SP2, SP3, SP4, SP6, SPDEF, SPHK1, SPI1, SPINT2, SPOP, SPP1, SPRING1, SPRY2, SPTBN1, SPTBN2, SPTBN4, SQSTM1, SRC, SREBF1, SREBF2, SRF, SRRM1, SRSF1, SRSF10, SRSF6, SS18, SSPN, SSRP1, SST, SSTR2, SSTR3, ST8SIA2, ST8SIA4, STARD3, STARD5, STAT1, STAT3, STAT5A, STAT5B, STAT6, STEAP3, STIM1, STIM2, STK26, STK3, STK38, STK38L, STK4, STK40, STMN1, STRA6, STRAP, STX12, STX18, STX3, STX6, SUB1, SUCNR1, SULF2, SUMO2, SUMO3, SV2A, SYK, SYN1, SYN2, TAB1, TAB2, TAC1, TACR1, TAF10, TAF4, TAF5, TAF7L, TAFAZZIN, TAP1, TARDBP, TAS1R3, TAX1BP3, TBK1, TBP, TBPL1, TBX15, TBX3, TBXA2R, TBXT, TCF12, TCF20, TCF3, TCF4, TCF7, TCF7L1, TCF7L2, TCIM, TCIRG1, TCL1A, TDO2, TEAD1, TEAD2, TEAD3, TEAD4, TEC, TENM1, TET1, TET2, TET3, TEX11, TFAP2C, TFAP4, TFCP2, TFF1, TFF3, TGFA, TGFB1, TGFB1I1, TGFB2, TGFB3, TGFBR2, TH, THBS1, THEM4, THEM6, THPO, THRA, TIA1, TIAM1, TICAM1, TIMP3, TLE1, TLR1, TLR2, TLR3, TLR4, TMEM165, TMEM238L, TMEM259, TMEM8B, TMEM97, TMPRSS11D, TMPRSS4, TNC, TNF, TNFAIP2, TNFAIP3, TNFRSF18, TNFRSF1A, TNFRSF1B, TNFSF10, TNFSF11, TNFSF13B, TNK1, TNNC1, TNR, TOR2A, TP53, TP53BP2, TP63, TP73, TPH1, TPSD1, TRAF3, TRAF5, TRAF7, TREM1, TREM2, TRH, TRIB1, TRIM13, TRIM24, TRIM28, TRIM29, TRIM33, TRIM38, TRIM41, TRIM54, TRIM58, TRIM69, TRIM71, TRIM9, TRPA1, TRPM7, TRPV1, TRPV4, TRPV5, TSC1, TSC22D3, TSHZ3, TSPAN33, TSPO, TTC39B, TTYH3, TUG1, TWF1, TWIST1, TWIST2, TWSG1, TXK, TXN, TXNDC12, TXNIP, TYK2, U2AF1, UBAP2, UBE2D1, UBE2J1, UBE2M, UBE2V1, UBXN7, UCHL1, UCN, UCN2, UGDH, UHRF2, UNC5B, UNG, USP21, USP28, USP35, USP36, USP37, USP39, USP51, UTS2, UTS2R, UXT, VANGL1, VANGL2, VASN, VAV1, VAV2, VCAM1, VCAN, VDR, VEGFA, VEGFC, VEGFD, VENTX, VGF, VGLL4, VHL, VIP, VIRMA, VLDLR, VRK2, VSNL1, WBP2, WDR73, WDTC1, WFS1, WNT1, WNT11, WNT2, WNT3, WNT3A, WNT5A, WRN, WWC1, WWP1, WWTR1, XPA, XRCC5, XYLT2, YAP1, YBX1, YBX3, YES1, YTHDF3, YY1, YY2, ZBED6, ZBTB16, ZBTB20, ZBTB46, ZBTB7A, ZBTB7B, ZC3H12A, ZEB1, ZFHX3, ZFP36, ZFP91, ZHX2, ZIC2, ZMAT3, ZMIZ2, ZMPSTE24, ZNF217, ZNF282, ZNF467, ZNF503, ZNF638, ZNF652, ZNF714, ZNRF3, ZUP1, ZYX
